Paper: PMC12502492 (part 3 of 3)
Source: Rummagene, which extracts columns of genes from supplementary tables. Genes are given as human symbols even where the study used another organism, and not in the table's order.

Column: 13046_2025_3537_MOESM1_ESM.xlsx-Signature_10-ENSEMBL
Genes (469): AARD, ABHD5, ACAT1, ACAT2, ACTN1, ACYP1, ADIPOR2, AHCY, AK6, AKR1C3, AP2A1, AP2M1, AP2S1, APEX1, APLP2, APOC1, ARF6, ARHGEF2, ARL8B, ASAP1, ATAD2, ATG3, ATG5, ATL3, ATP1A1, ATP2A2, ATP5MC1, ATP5MG, ATP5MJ, ATP5PD, ATP6V1A, BACE1, BAG2, BANF1, BAX, BCAT2, BIRC5, BMAL2, BOLA3, BOP1, BUD23, C1QBP, CAD, CALD1, CALM2, CALM3, CAMK1, CAND2, CANX, CASP8AP2, CBX3, CCDC85C, CCN3, CCND3, CCNE2, CCT4, CD164, CD320, CD47, CD9, CDC25A, CDCA3, CDK1, CDK4, CDKN1B, CDKN2A, CDKN2B, CDKN2C, CDKN3, CENPW, CEP20, CEP57, CFL1, CHCHD10, CHCHD2, CHCHD3, CHEK1, CHKA, CHORDC1, CHRAC1, CHST11, CLASP2, CLPTM1, CLTB, CNIH1, CNN3, COMT, COPS3, COPS7A, COX20, COX6C, COX7A2, COX8A, CPQ, CPT1A, CPVL, CRIM1, CSDE1, CTDSPL, CYCS, DAG1, DAP3, DCTN6, DCUN1D5, DDB1, DDX39A, DDX5, DHX30, DIAPH1, DLAT, DNAJC1, DNAJC9, DNM3, DPY30, DSP, DUSP7, E2F1, EED, EFR3A, EFTUD2, EI24, EIF2S1, EIF5A, ELOVL4, ELOVL5, ELP5, ENDOD1, ENO1, ENSA, ENTR1, ERG28, ERGIC1, ERGIC2, ESRRA, ETNK1, ETV6, EXOC5, EXOSC10, EZR, FADS1, FADS2, FAM111B, FAM168A, FAM20C, FAM91A1, FANCA, FASN, FBXO5, FEN1, FERMT2, FKBP3, FOXD1, FOXM1, FRMD8, FTL, FUT8, FYTTD1, GANAB, GCNT4, GGA3, GHITM, GINS2, GLB1, GMNN, GNAS, GOLGA4, GOLGA7, GON7, GPAA1, GPN3, GPSM2, GPX1, GRK2, GRWD1, GTF2E2, GTF3A, HCFC2, HDHD5, HEBP1, HES1, HIGD1A, HMGN3, HNRNPA2B1, HNRNPAB, HNRNPH1, HNRNPH3, HNRNPU, HOXB3, HOXB5, HOXB6, HOXB8, HSD17B10, HSPA8, HSPA9, HYLS1, IDI1, IFRD2, IGF2BP2, IKBIP, IMPA2, IP6K1, ITGA9, ITGB1BP1, ITGB5, ITM2A, ITPK1, ITPKA, IVNS1ABP, JPT1, KDELR1, KIF18B, KIF20A, KRABD1, KRT18, KRT8, L1CAM, LAPTM4B, LCP1, LDLR, LGALS3, LMNA, LRP8, LRRFIP2, LUC7L3, LYPD1, LYRM2, LYSET, MAD2L2, MAGOHB, MANEA, MAPRE1, ME1, MED13, MED30, MGST3, MIX23, MOAP1, MOCS2, MPC1, MRPL16, MRPL21, MRPL24, MRPL32, MRPL33, MRPL49, MTHFD1, MXRA5, MYC, MYL12B, MYL6, MYPOP, NADK, NCAPD3, NCAPH, NCKIPSD, NDUFAF3, NDUFAF4, NDUFAF8, NDUFS6, NETO2, NEU3, NME1, NME3, NOL11, NPC2, NPLOC4, NR3C1, NSF, NT5DC2, NUF2, NXPH4, OAF, ODC1, OSBPL10, OSTM1, PAIP2, PATL1, PCBD1, PCBP1, PCLAF, PCNA, PDCD6IP, PDLIM2, PEA15, PGM1, PHACTR2, PI4KA, PITX1, PLAAT1, PLCD3, PM20D2, PNMA1, POLE4, POLR2K, PPA1, PPARGC1B, PPIF, PPP1CA, PPP1R3C, PRC1, PRKAR2A, PRKD3, PRNP, PRPF19, PRPF31, PRR11, PRSS12, PRXL2A, PSAP, PSMA3, PSMA4, PSMB1, PSMC5, PSME1, PSME2, PSMG1, PTEN, PTPRK, PTS, QRSL1, RACGAP1, RANBP1, RBIS, RBM14, RBM25, RBM47, RECQL4, REEP3, RHOA, RIMKLB, RNASEH2C, RPL14, RPL23A, RPL31, RPL36, RPL36AL, RPL8, RPS5, RPS6, RRM2, RRP7A, RSU1, RTN3, RTRAF, SAPCD2, SC5D, SCFD1, SDC2, SDR39U1, SEC24A, SEL1L, SELENOK, SELENOS, SELENOT, SF3B5, SFMBT1, SFT2D1, SFXN1, SIX1, SKA2, SLC17A5, SLC1A5, SLC20A1, SLC20A2, SLC25A5, SLC2A6, SLC38A1, SLC39A4, SLC3A2, SLC43A3, SLC4A7, SLC5A6, SLIRP, SMC4, SMIM10L1, SNRPD2, SNRPD3, SNRPG, SNTB1, SNU13, SNX3, SOCS3, SORL1, SPATS2L, SPCS1, SPRED2, SPTBN1, SPTSSA, SQLE, SRM, SRPRA, SRSF2, SRSF3, SST, ST3GAL1, STARD4, STRAP, STX3, SUB1, SUMO3, SYNCRIP, SYNM, TAB2, TACC1, TAF15, TARS1, TATDN2, TBL1XR1, TCF19, TENT4B, TENT5A, THRB, TLCD5, TMA7, TMCO1, TMEM106C, TMEM14A, TMEM242, TMEM64, TMEM70, TMSB10, TMSB4X, TMT1B, TMX1, TNFRSF1A, TOMM40, TP53INP2, TPBGL, TPI1, TPM3, TPM4, TRAM1, TRMT112, TSPAN14, TTC9C, TUBA1C, TWF1, TYW1B, UBE2E2, UBE2J1, UBE2V2, UBR7, UCK2, UCP2, UQCC5, UQCRC1, UQCRC2, VHL, VPS29, WARS1, WBP11, WDR5, WDR6, WDR76, WTAP, XK, YBX3, YIF1A, YWHAH, YY1, ZDHHC20, ZFP36L2, ZNF207, ZNF280B, ZNF367, ZNF428, ZNF706, ZNG1A, ZNRF2

Column: 13046_2025_3537_MOESM1_ESM.xlsx-Signature_10-SYMBOL
Genes (477): AARD, ABHD5, ACAT1, ACAT2, ACTN1, ACYP1, ADIPOR2, AHCY, AK6, AKR1C3, AP2A1, AP2M1, AP2S1, APEX1, APLP2, APOC1, ARF6, ARHGEF2, ARL8B, ASAP1, ATAD2, ATG3, ATG5, ATL3, ATP1A1, ATP2A2, ATP5MC1, ATP5MG, ATP5MJ, ATP5PD, ATP6V1A, BACE1, BAG2, BANF1, BAX, BCAT2, BIRC5, BMAL2, BOLA3, BOP1, BUD23, C1QBP, CAD, CALD1, CALM2, CALM3, CAMK1, CAND2, CANX, CASP8AP2, CBX3, CCDC85C, CCN3, CCND3, CCNE2, CCT4, CD164, CD320, CD47, CD9, CDC25A, CDCA3, CDK1, CDK4, CDKN1B, CDKN2A, CDKN2B, CDKN2C, CDKN3, CENPW, CEP20, CEP57, CFL1, CHCHD10, CHCHD2, CHCHD3, CHEK1, CHKA, CHORDC1, CHRAC1, CHST11, CLASP2, CLPTM1, CLTB, CNIH1, CNN3, COMT, COPS3, COPS7A, COX20, COX6C, COX7A2, COX8A, CPQ, CPT1A, CPVL, CRIM1, CSDE1, CTDSPL, CYCS, DAG1, DAP3, DCTN6, DCUN1D5, DDB1, DDX39A, DDX5, DHX30, DIAPH1, DLAT, DNAJC1, DNAJC9, DNM3, DPY30, DSP, DUSP7, E2F1, EED, EFR3A, EFTUD2, EI24, EIF2S1, EIF5A, ELOVL4, ELOVL5, ELP5, ENDOD1, ENO1, ENSA, ENTR1, ERG28, ERGIC1, ERGIC2, ESRRA, ETNK1, ETV6, EXOC5, EXOSC10, EZR, FADS1, FADS2, FAM111B, FAM168A, FAM20C, FAM91A1, FANCA, FASN, FBXO5, FEN1, FERMT2, FKBP3, FOXD1, FOXM1, FRMD8, FTL, FUT8, FYTTD1, GANAB, GCNT4, GGA3, GHITM, GINS2, GLB1, GMNN, GNAS, GOLGA4, GOLGA7, GON7, GPAA1, GPN3, GPSM2, GPX1, GRK2, GRWD1, GTF2E2, GTF3A, HCFC2, HDHD5, HEBP1, HES1, HIGD1A, HMGN3, HNRNPA2B1, HNRNPAB, HNRNPH1, HNRNPH3, HNRNPU, HOXB3, HOXB5, HOXB6, HOXB8, HSD17B10, HSPA8, HSPA9, HYLS1, IDI1, IFRD2, IGF2BP2, IKBIP, IMPA2, IP6K1, ITGA9, ITGB1BP1, ITGB5, ITM2A, ITPK1, ITPKA, IVNS1ABP, JPT1, KDELR1, KIF18B, KIF20A, KRABD1, KRT18, KRT8, L1CAM, LAPTM4B, LCP1, LDLR, LGALS3, LMNA, LRP8, LRRFIP2, LUC7L3, LYPD1, LYRM2, LYSET, MAD2L2, MAGOHB, MANEA, MAPRE1, ME1, MED13, MED30, MGST3, MIX23, MOAP1, MOCS2, MPC1, MRPL16, MRPL21, MRPL24, MRPL32, MRPL33, MRPL49, MT-ATP8, MT-CO1, MT-CO2, MT-ND2, MT-ND4, MT-ND4L, MT-ND5, MTHFD1, MXRA5, MYC, MYL12B, MYL6, MYPOP, NADK, NCAPD3, NCAPH, NCKIPSD, NDUFAF3, NDUFAF4, NDUFAF8, NDUFS6, NETO2, NEU3, NME1, NME3, NOL11, NPC2, NPLOC4, NR3C1, NSF, NT5DC2, NUF2, NXPH4, OAF, ODC1, OSBPL10, OSTM1, PAIP2, PATL1, PCBD1, PCBP1, PCLAF, PCNA, PDCD6IP, PDLIM2, PEA15, PGM1, PHACTR2, PI4KA, PITX1, PLAAT1, PLCD3, PM20D2, PNMA1, POLE4, POLR2K, PPA1, PPARGC1B, PPIF, PPP1CA, PPP1R3C, PRC1, PRKAR2A, PRKD3, PRNP, PRPF19, PRPF31, PRR11, PRSS12, PRXL2A, PSAP, PSMA3, PSMA4, PSMB1, PSMC5, PSME1, PSME2, PSMG1, PTEN, PTPRK, PTS, QRSL1, RACGAP1, RANBP1, RBIS, RBM14, RBM25, RBM47, RECQL4, REEP3, RHOA, RIMKLB, RNASEH2C, RPL14, RPL23A, RPL31, RPL36, RPL36AL, RPL8, RPS5, RPS6, RRM2, RRP7A, RSU1, RTN3, RTRAF, SAPCD2, SC5D, SCFD1, SDC2, SDR39U1, SEC24A, SEL1L, SELENOK, SELENOS, SELENOT, SF3B5, SFMBT1, SFT2D1, SFXN1, SIX1, SKA2, SLC17A5, SLC1A5, SLC20A1, SLC20A2, SLC25A5, SLC2A6, SLC38A1, SLC39A4, SLC3A2, SLC43A3, SLC4A7, SLC5A6, SLIRP, SMC4, SMIM10L1, SNRPD2, SNRPD3, SNRPG, SNTB1, SNU13, SNX3, SOCS3, SOD2, SORL1, SPATS2L, SPCS1, SPRED2, SPTBN1, SPTSSA, SQLE, SRM, SRPRA, SRSF2, SRSF3, SST, ST3GAL1, STARD4, STRAP, STX3, SUB1, SUMO3, SYNCRIP, SYNM, TAB2, TACC1, TAF15, TARS1, TATDN2, TBL1XR1, TCF19, TENT4B, TENT5A, THRB, TLCD5, TMA7, TMCO1, TMEM106C, TMEM14A, TMEM242, TMEM64, TMEM70, TMSB10, TMSB4X, TMT1B, TMX1, TNFRSF1A, TOMM40, TP53INP2, TPBGL, TPI1, TPM3, TPM4, TRAM1, TRMT112, TSPAN14, TTC9C, TUBA1C, TWF1, TYW1B, UBE2E2, UBE2J1, UBE2V2, UBR7, UCK2, UCP2, UQCC5, UQCRC1, UQCRC2, VHL, VPS29, WARS1, WBP11, WDR5, WDR6, WDR76, WTAP, XK, YBX3, YIF1A, YWHAH, YY1, ZDHHC20, ZFP36L2, ZNF207, ZNF280B, ZNF367, ZNF428, ZNF706, ZNG1A, ZNRF2

Column: 13046_2025_3537_MOESM1_ESM.xlsx-Signature_11-ENSEMBL
Genes (332): ABCC4, ABHD18, ABI2, ACTR5, ADPRS, AEBP1, AGT, AKAP5, AKT3, AMOTL2, ANP32B, AP5Z1, APTX, ARHGAP19, ATE1, ATP6V0B, AURKB, BARD1, BCCIP, BMERB1, BMP8B, BMS1, BRD4, BUB3, C1orf226, C9orf78, CASP3, CCDC77, CCNA2, CCND2, CCNL1, CDC20, CDC5L, CDC7, CDCA8, CDK5RAP2, CECR2, CENPE, CENPU, CENPV, CEP70, CFL2, CHM, CHMP5, CHURC1, CITED2, CKLF, CLN8, CLTC, COL7A1, COL9A2, COMMD2, COQ10A, CPOX, CREB5, CRNKL1, CSNK2A1, CSTF3, CUTC, DAZAP1, DBR1, DCDC2, DCLRE1A, DDHD2, DDX46, DEK, DEPDC1, DEPDC1B, DIS3, DKK3, DNAAF5, DNM1, DNMT1, DPYSL2, DSEL, DTD1, DTNA, DVL2, DZIP1, EBF4, ECHS1, ECI2, EIF3A, EIF6, ELOVL2, ELP4, EXOSC6, FAM204A, FAM24B, FBLN7, FHL1, FKBP1A, FKBP5, FMC1, FREM1, FTSJ3, FUBP3, FXR2, GAR1, GAS6, GATAD2B, GATM, GLDC, GLE1, GLMP, GLRX3, GMPS, GNB4, GNL1, GNPNAT1, GPAM, GRTP1, GTF2H3, GTF3C4, GTF3C5, H2AZ1, HACD1, HADH, HELLS, HERC5, HES4, HIPK2, HLTF, HMCES, HNRNPD, HOOK3, HSD17B11, HSP90AB1, IARS1, ID4, ILF3, INA, ISY1, ITPRIPL1, JAG1, KCNJ16, KDM3A, KDM4A, KHSRP, KIF15, KIF2C, KLHDC3, LARS2, LBR, LLGL1, LMNB2, LONRF1, LTAP1, LZTFL1, MAD2L1, MAGOH, MAP7D3, MCL1, MCM2, MCMBP, MED27, MEGF6, MELK, METTL17, MIB1, MKI67, MLLT1, MOCOS, MRC2, MRPL50, MRPS22, MRS2, MTMR9, MYL9, NAA15, NAP1L3, NCAPG2, NCK1, NCOA6, NDUFB3, NDUFS3, NDUFS5, NFYA, NOP56, NOP58, NOTCH3, NOVA1, NRIP3, NUDT11, NUDT21, NUP160, NUP188, ODAD2, OGFRL1, PAPSS1, PCLO, PDCD4, PDCD5, PDE10A, PDPR, PFDN2, PGRMC2, PHF19, PIK3C3, PLAU, PLSCR1, PMAIP1, PMPCA, POLR2B, PPP1CC, PPP1R1A, PPP2R5D, PPT1, PRDX3, PRKAA2, PRKACA, PRPF38A, PRUNE2, PSIP1, PSMA5, PSMB4, PSMD5, PSMF1, PSRC1, PYCR2, PYGB, QKI, RABL6, RADX, RASA3, RBM39, RBMX, RFC5, RFTN1, RGS17, RGS2, RIMS3, RIT1, RLF, RNF138, RNF146, RNF157, RNF170, RNF220, RO60, ROMO1, RPL7L1, RPRD1A, RPS18, RRAGC, RRM1, RTL5, SACK1D, SAMD1, SCCPDH, SCG5, SEC23IP, SEH1L, SET, SF3B1, SF3B4, SH3GL2, SH3GL3, SHTN1, SKP2, SLC29A1, SLC29A4, SLITRK4, SMAD2, SMAD4, SMC3, SMC5, SMIM13, SMNDC1, SNCA, SNRPB, SNRPB2, SNRPC, SOAT1, SOWAHA, SPOCK2, SPTLC1, SREBF2, SRF, SRSF11, STK32C, STUM, SV2A, SVBP, TAF1, TAF11, TAF7, TAP2, TCAIM, TCEAL9, TCERG1, TCF3, TDRD7, TFDP1, TGIF2, TIAL1, TMCC3, TMEM14C, TMEM237, TNIK, TPR, TRAF7, TRIM37, TRIT1, TSC22D2, TSPYL5, TUBGCP2, TXNIP, UBAP2L, UBB, UBE2L6, UBQLN2, UBXN7, UQCC1, UTP6, VCL, VPS16, VPS4B, WASF3, WIPF1, WWTR1, XRN2, YBX1, ZBTB35, ZBTB44, ZBTB5, ZCCHC3, ZFHX4, ZNF24, ZNF711, ZRANB1, ZWINT

Column: 13046_2025_3537_MOESM1_ESM.xlsx-Signature_11-SYMBOL
Genes (334): ABCC4, ABHD18, ABI2, ACTR5, ADPRS, AEBP1, AGT, AKAP5, AKT3, AMOTL2, ANP32B, AP5Z1, APTX, ARHGAP19, ATE1, ATP6V0B, AURKB, BARD1, BCCIP, BMERB1, BMP8B, BMS1, BRD4, BUB3, C1orf226, C9orf78, CASP3, CCDC77, CCNA2, CCND2, CCNL1, CDC20, CDC5L, CDC7, CDCA8, CDK5RAP2, CECR2, CENPE, CENPU, CENPV, CEP70, CFL2, CHM, CHMP5, CHURC1, CITED2, CKLF, CLN8, CLTC, COL7A1, COL9A2, COMMD2, COQ10A, CPOX, CREB5, CRNKL1, CSNK2A1, CSTF3, CUTC, DAZAP1, DBR1, DCDC2, DCLRE1A, DDHD2, DDX46, DEK, DEPDC1, DEPDC1B, DIS3, DKK3, DNAAF5, DNM1, DNMT1, DPYSL2, DSEL, DTD1, DTNA, DVL2, DZIP1, EBF4, ECHS1, ECI2, EIF3A, EIF6, ELOVL2, ELP4, EXOSC6, FAM204A, FAM24B, FBLN7, FHL1, FKBP1A, FKBP5, FMC1, FREM1, FTSJ3, FUBP3, FXR2, GAR1, GAS6, GATAD2B, GATM, GLDC, GLE1, GLMP, GLRX3, GMPS, GNB4, GNL1, GNPNAT1, GPAM, GRTP1, GTF2H3, GTF3C4, GTF3C5, H2AZ1, HACD1, HADH, HELLS, HERC5, HES4, HIPK2, HLTF, HMCES, HNRNPD, HOOK3, HSD17B11, HSP90AB1, IARS1, ID4, ILF3, INA, ISY1, ITPRIPL1, JAG1, KCNJ16, KDM3A, KDM4A, KHSRP, KIF15, KIF2C, KLHDC3, KLHL23, LARS2, LBR, LLGL1, LMNB2, LONRF1, LTAP1, LZTFL1, MAD2L1, MAGOH, MAP7D3, MCL1, MCM2, MCMBP, MED27, MEGF6, MELK, METTL17, MIB1, MKI67, MLLT1, MOCOS, MRC2, MRPL50, MRPS22, MRS2, MTMR9, MYL9, NAA15, NAP1L3, NCAPG2, NCK1, NCOA6, NDUFB3, NDUFS3, NDUFS5, NFYA, NOP56, NOP58, NOTCH3, NOVA1, NRIP3, NUDT11, NUDT21, NUP160, NUP188, ODAD2, OGFRL1, PAPSS1, PCLO, PDCD4, PDCD5, PDE10A, PDPR, PFDN2, PGRMC2, PHF19, PIK3C3, PLAU, PLSCR1, PMAIP1, PMPCA, POLR2B, PPP1CC, PPP1R1A, PPP2R5D, PPT1, PRDX3, PRKAA2, PRKACA, PRPF38A, PRUNE2, PSIP1, PSMA5, PSMB4, PSMD5, PSMF1, PSRC1, PYCR2, PYGB, QKI, RABL6, RADX, RASA3, RBM39, RBMX, RFC5, RFTN1, RGS17, RGS2, RIMS3, RIT1, RLF, RNF138, RNF146, RNF157, RNF170, RNF220, RO60, ROMO1, RPL7L1, RPRD1A, RPS18, RRAGC, RRM1, RTL5, SACK1D, SAMD1, SCCPDH, SCG5, SCNM1, SEC23IP, SEH1L, SET, SF3B1, SF3B4, SH3GL2, SH3GL3, SHTN1, SKP2, SLC29A1, SLC29A4, SLITRK4, SMAD2, SMAD4, SMC3, SMC5, SMIM13, SMNDC1, SNCA, SNRPB, SNRPB2, SNRPC, SOAT1, SOWAHA, SPOCK2, SPTLC1, SREBF2, SRF, SRSF11, STK32C, STUM, SV2A, SVBP, TAF1, TAF11, TAF7, TAP2, TCAIM, TCEAL9, TCERG1, TCF3, TDRD7, TFDP1, TGIF2, TIAL1, TMCC3, TMEM14C, TMEM237, TNIK, TPR, TRAF7, TRIM37, TRIT1, TSC22D2, TSPYL5, TUBGCP2, TXNIP, UBAP2L, UBB, UBE2L6, UBQLN2, UBXN7, UQCC1, UTP6, VCL, VPS16, VPS4B, WASF3, WIPF1, WWTR1, XRN2, YBX1, ZBTB35, ZBTB44, ZBTB5, ZCCHC3, ZFHX4, ZNF24, ZNF711, ZRANB1, ZWINT

Column: 13046_2025_3537_MOESM1_ESM.xlsx-Signature_12-ENSEMBL
Genes (501): ABCF1, ABHD15, ABHD17C, ABLIM1, ABRACL, ABTB3, ACADVL, ACOX1, ACP6, ACTG1, ACTR10, ADGRF1, ADH5, AGAP1, AGER, AGO1, AGPAT4, AK9, AKR1A1, ALDH7A1, AMMECR1L, AP1M2, AP1S3, ARHGAP26, ARHGEF28, ARHGEF3, ARL6IP5, ARL8A, ARMCX1, ARNT2, ARRDC3, ARSD, ASAH1, ASPM, ATG16L2, ATP10D, ATP2C2, ATP5IF1, ATXN1, B9D1, BAALC, BAG6, BCAR1, BCL11A, BCS1L, BEX5, BLACAT1, BLVRA, BPNT1, BPNT2, BTN3A3, C15orf62, C6orf89, CA8, CAPN13, CBR4, CCAR1, CCDC8, CCDC88C, CCNB1, CCNJL, CCZ1B, CD46, CDH6, CELSR2, CENPB, CEP120, CEP41, CGNL1, CHD4, CHMP1B, CHPF, CHRNB1, CIB1, CLDN7, CLK1, CLK4, CLMN, CLU, CMTM6, CMTM7, CNDP2, COG1, COPS8, COPS9, CP, CPSF6, CREB1, CREBBP, CREBL2, CRIP2, CSNK1G2, CTBP1, CTBP2, CTDNEP1, CTDSP1, CTNNA1, CTNNB1, CTSB, CUTA, CX3CL1, CYB5D2, CYB5R1, D2HGDH, DACT2, DCAF7, DCBLD1, DCBLD2, DDR1, DDX24, DECR1, DHX29, DIMT1, DLG3, DMAC2L, DNAJA4, DNAJB2, DNAJC10, DRC10, DSTN, DTX2, DUSP16, EBP, ECHDC2, EEF2, EGR1, EGR3, EIF1, EIF3G, EIF4G2, EMC6, ENDOG, ENKD1, EPB41L4A, EPHX3, ERCC3, ERFE, ETF1, EVL, EXOC4, EXPH5, FAM107A, FAM111A, FAM120AOS, FAM193A, FAM219B, FAM53C, FAM89B, FARP1, FBN2, FBXO32, FBXO45, FBXO9, FBXW9, FIGN, FMNL2, FMOD, FOXP4, FUBP1, FUCA1, GABARAPL2, GABRP, GALNT7, GCHFR, GCNT1, GFUS, GLIPR2, GLRX5, GNG4, GOLGA2, GPR107, GPR108, GPX8, GRAMD2B, GRB10, GRHPR, GRN, GRPEL1, GSDMD, GTPBP3, H2AZ2, HAPLN3, HDAC7, HECTD1, HES6, HIBCH, HIF1A, HINT1, HLA-B, HLA-DMA, HLA-DMB, HLA-DQB1, HLA-DRA, HLA-DRB1, HNRNPA0, HNRNPC, HNRNPK, HSP90AA1, HSPE1, HTRA1, IER2, IFI16, IFI27L2, IFT70B, IGFBP2, IGFBP5, IL1B, INHBB, INPP5B, INSIG2, IQGAP1, IST1, IVD, JDP2, JPT2, JUN, JUND, JUP, KAT8, KCNMA1, KIAA0753, KIF1C, KLHDC2, KLHL14, KLHL24, LACTB, LAMA3, LDHB, LGR5, LMCD1, LMO2, LNPK, LNX1, LRRFIP1, LYPD6, LYPD6B, LYPLA2, MAOA, MAP3K20, MAP3K3, MAPK13, MAPRE2, MARCHF5, MAST4, MCM3, MED24, MED31, MFGE8, MFSD12, MFSD6, MGMT, MMACHC, MNS1, MOK, MORF4L1, MPHOSPH8, MRPL4, MRPS18B, MRPS26, MTCH1, MTRES1, MYO3B, NAA38, NAE1, NAGLU, NBR1, NCDN, NCMAP, NDUFA11, NDUFA2, NDUFA5, NDUFB2, NDUFS1, NEDD9, NEMF, NENF, NFIA, NNT, NOP10, NOP14, NPEPPS, NSA2, NTN1, NUDCD2, NXN, OAZ2, OBSL1, OCIAD2, OGFOD1, ORC1, OSTC, PAFAH1B1, PAFAH1B2, PAM, PARP8, PAX8, PCED1A, PDIA6, PDLIM4, PDP1, PEG10, PGM5, PHF23, PIK3R1, PILRB, PIN1, PJA1, PLCB1, PLEKHS1, PNN, POLE3, POLR2A, POLR2D, PON2, PPCS, PPIG, PPL, PPP1R10, PPP1R1B, PPP2CA, PPP2R3B, PREP, PROM1, PRP4K, PSD3, PSMB2, PTBP1, PTMA, PTPA, QDPR, RAB34, RAB3D, RAB7B, RASD1, RASSF4, RASSF6, RB1, RBM8A, RDH11, REC8, REEP5, RETREG2, RGL2, RHPN1, RMDN3, RNF144B, ROR2, RPAP1, RPL22L1, RPL9, RPS28, RPS4X, RRBP1, RUNDC3B, S100A13, S100A2, SAT1, SATB1, SAYSD1, SBK1, SCAMP2, SCRN2, SDCCAG8, SEC14L1, SEC23B, SEL1L3, SEPTIN9, SERPINE2, SEZ6L2, SFXN3, SGSM2, SH3BGRL, SH3BP4, SIGLEC15, SIM2, SKP1, SLC12A2, SLC14A1, SLC16A12, SLC24A1, SLC25A36, SLC25A46, SLC35B1, SLC37A3, SLC75A1, SMARCA2, SMARCD2, SMIM26, SMIM3, SMPDL3B, SMS, SNAP23, SNED1, SNX5, SORBS2, SPAG16, SPOCK1, SPPL2B, SPRY2, SPTLC3, SPX, SRGAP2, SRP14, SRRM2, SRRT, SSR1, STARD7, STAT2, STK17B, STK39, STRA6, STT3A, STX8, STXBP2, SUMO1, SUPT6H, SVIL, TAF9, TAP1, TAPBP, TAPT1, TBL2, TCF7L1, TCF7L2, TESC, THAP4, THYN1, TIMM17A, TKFC, TLNRD1, TMBIM1, TMBIM4, TMEM129, TMEM132A, TMEM198, TMEM59, TMEM65, TMEM9B, TMPRSS4, TMT1A, TMX4, TNC, TNFSF15, TNIP1, TNRC6A, TOM1L1, TPD52, TPM1, TRADD, TRAPPC3, TRIB1, TRIM11, TRIM2, TRIM38, TRIM47, TRIP6, TRPM7, TSPAN17, TTC19, TXNDC17, TYK2, TYSND1, TYW5, UACA, UBL5, UBN1, UBXN6, UFC1, USP40, VAPA, VDR, VPS18, WDR1, WDR41, WDR82, WDR90, WFDC2, WNT10A, XKR4, YIPF2, YIPF3, YTHDC1, YWHAE, ZBED3, ZBTB38, ZC2HC1A, ZFTRAF1, ZFYVE16, ZFYVE19, ZKSCAN1, ZMAT2, ZNF263, ZNF281, ZNF443, ZNF451, ZNF518B, ZNF655, ZNF688, ZNF703, ZNF714, ZNHIT1

Column: 13046_2025_3537_MOESM1_ESM.xlsx-Signature_12-SYMBOL
Genes (500): ABCF1, ABHD15, ABHD17C, ABLIM1, ABRACL, ABTB3, ACADVL, ACOX1, ACP6, ACTG1, ACTR10, ADGRF1, ADH5, AGAP1, AGER, AGO1, AGPAT4, AK9, AKR1A1, ALDH7A1, AMMECR1L, AP1M2, AP1S3, ARHGAP26, ARHGEF28, ARHGEF3, ARL6IP5, ARL8A, ARMCX1, ARNT2, ARRDC3, ARSD, ASAH1, ASPM, ATG16L2, ATP10D, ATP2C2, ATP5IF1, ATXN1, B9D1, BAALC, BAG6, BCAR1, BCL11A, BCS1L, BEX5, BLVRA, BPNT1, BPNT2, BTN3A3, C15orf62, C6orf89, CA8, CAPN13, CBR4, CCAR1, CCDC8, CCDC88C, CCNB1, CCNJL, CCZ1B, CD46, CDH6, CELSR2, CENPB, CEP120, CEP41, CGNL1, CHD4, CHMP1B, CHPF, CHRNB1, CIB1, CLDN7, CLK1, CLK4, CLMN, CLU, CMTM6, CMTM7, CNDP2, COG1, COPS8, COPS9, CP, CPSF6, CREB1, CREBBP, CREBL2, CRIP2, CSNK1G2, CTBP1, CTBP2, CTDNEP1, CTDSP1, CTNNA1, CTNNB1, CTSB, CUTA, CX3CL1, CYB5D2, CYB5R1, D2HGDH, DACT2, DCAF7, DCBLD1, DCBLD2, DDR1, DDX24, DECR1, DHX29, DIMT1, DLG3, DMAC2L, DNAJA4, DNAJB2, DNAJC10, DRC10, DSTN, DTX2, DUSP16, EBP, ECHDC2, EEF2, EGR1, EGR3, EIF1, EIF3G, EIF4G2, EMC6, ENDOG, ENKD1, EPB41L4A, EPHX3, ERCC3, ERFE, ETF1, EVL, EXOC4, EXPH5, FAM107A, FAM111A, FAM120AOS, FAM193A, FAM219B, FAM53C, FAM89B, FARP1, FBN2, FBXO32, FBXO45, FBXO9, FBXW9, FIGN, FMNL2, FMOD, FOXP4, FUBP1, FUCA1, GABARAPL2, GABRP, GALNT7, GCHFR, GCNT1, GFUS, GLIPR2, GLRX5, GNG4, GOLGA2, GPR107, GPR108, GPX8, GRAMD2B, GRB10, GRHPR, GRN, GRPEL1, GSDMD, GTPBP3, H2AZ2, HAPLN3, HDAC7, HECTD1, HES6, HIBCH, HIF1A, HINT1, HLA-B, HLA-DMA, HLA-DMB, HLA-DQB1, HLA-DRA, HLA-DRB1, HNRNPA0, HNRNPC, HNRNPK, HSP90AA1, HSPE1, HTRA1, IER2, IFI16, IFI27L2, IGFBP2, IGFBP5, IL1B, INHBB, INPP5B, INSIG2, IQGAP1, IST1, IVD, JDP2, JPT2, JUN, JUND, JUP, KAT8, KCNMA1, KIAA0753, KIF1C, KLHDC2, KLHL14, KLHL24, LACTB, LAMA3, LDHB, LGR5, LMCD1, LMO2, LNPK, LNX1, LRRFIP1, LYPD6, LYPD6B, LYPLA2, MAOA, MAP3K20, MAP3K3, MAPK13, MAPRE2, MARCHF5, MAST4, MCM3, MED24, MED31, MFGE8, MFSD12, MFSD6, MGMT, MMACHC, MNS1, MOK, MORF4L1, MPHOSPH8, MRPL4, MRPS18B, MRPS26, MTCH1, MTRES1, MYO3B, NAA38, NAE1, NAGLU, NBR1, NCDN, NCMAP, NDUFA11, NDUFA2, NDUFA5, NDUFB2, NDUFS1, NEDD9, NEMF, NENF, NFIA, NNT, NOP10, NOP14, NPEPPS, NSA2, NTN1, NUDCD2, NXN, OAZ2, OBSL1, OCIAD2, OGFOD1, ORC1, OSTC, PAFAH1B1, PAFAH1B2, PAM, PARP8, PAX8, PCED1A, PDIA6, PDLIM4, PDP1, PEG10, PGM5, PHF23, PIK3R1, PILRB, PIN1, PJA1, PLCB1, PLEKHS1, PNN, POLE3, POLR2A, POLR2D, PON2, PPCS, PPIG, PPL, PPP1R10, PPP1R1B, PPP2CA, PPP2R3B, PREP, PROM1, PRP4K, PSD3, PSMB2, PTBP1, PTMA, PTPA, QDPR, RAB34, RAB3D, RAB7B, RASD1, RASSF4, RASSF6, RB1, RBM8A, RDH11, REC8, REEP5, RETREG2, RGL2, RHPN1, RMDN3, RNF144B, ROR2, RPAP1, RPL22L1, RPL9, RPS28, RPS4X, RRBP1, RUNDC3B, S100A13, S100A2, SAT1, SATB1, SAYSD1, SBK1, SCAMP2, SCRN2, SDCCAG8, SEC14L1, SEC23B, SEL1L3, SEPTIN9, SERPINE2, SEZ6L2, SFXN3, SGSM2, SH3BGRL, SH3BP4, SIGLEC15, SIM2, SKP1, SLC12A2, SLC14A1, SLC16A12, SLC24A1, SLC25A36, SLC25A46, SLC35B1, SLC37A3, SLC75A1, SMARCA2, SMARCD2, SMIM26, SMIM3, SMPDL3B, SMS, SNAP23, SNED1, SNX5, SORBS2, SPAG16, SPOCK1, SPPL2B, SPRY2, SPTLC3, SPX, SRGAP2, SRP14, SRRM2, SRRT, SSR1, STARD7, STAT2, STK17B, STK39, STRA6, STT3A, STX8, STXBP2, SUMO1, SUPT6H, SVIL, TAF9, TAP1, TAPBP, TAPT1, TBL2, TCF7L1, TCF7L2, TESC, THAP4, THYN1, TIMM17A, TKFC, TLNRD1, TMBIM1, TMBIM4, TMEM129, TMEM132A, TMEM198, TMEM59, TMEM65, TMEM9B, TMPRSS4, TMT1A, TMX4, TNC, TNFSF15, TNIP1, TNRC6A, TOM1L1, TPD52, TPM1, TRADD, TRAPPC3, TRIB1, TRIM11, TRIM2, TRIM38, TRIM47, TRIP6, TRPM7, TSPAN17, TTC19, TXNDC17, TYK2, TYSND1, TYW5, UACA, UBL5, UBN1, UBXN6, UFC1, USP40, VAPA, VDR, VPS18, WDR1, WDR41, WDR82, WDR90, WFDC2, WNT10A, XKR4, YIPF2, YIPF3, YTHDC1, YWHAE, ZBED3, ZBTB38, ZC2HC1A, ZFTRAF1, ZFYVE16, ZFYVE19, ZKSCAN1, ZMAT2, ZNF117, ZNF263, ZNF281, ZNF443, ZNF451, ZNF518B, ZNF655, ZNF688, ZNF703, ZNF714, ZNHIT1
